Gene lists read by software from the paper's tables and supplementary files (Rummagene). Names were converted to human gene symbols, whatever the organism studied; row order is not kept.

Genes (70): GRSF1 CDC40 CSTF2T TIAL1 HNRNPC QKI PTBP1 ZC3H11A LIN28B XRN2 PCBP2 U2AF2 RBM22 SUGP2 GTF2F1 YBX3 NCBP2 PABPN1 PRPF4 SRSF1 PRPF8 LSM11 UPF1 SLTM EFTUD2 AGGF1 DDX3X BUD13 HLTF SF3A3 KHSRP G3BP1 BCLAF1 DGCR8 PPIG FXR2 SND1 HNRNPK DDX59 CSTF2 IGF2BP1 SF3B4 MATR3 HNRNPL DROSHA U2AF1 NOLC1 ILF3 SFPQ LARP4 HNRNPM FKBP4 FUBP3 AKAP1 RBM15 RPS3 EIF3H FAM120A UCHL5 TIA1 RBFOX2 NKRF DDX55 DKC1 GRWD1 IGF2BP3 AQR SUB1 XPO5 ZNF800
Column: supp_gr.247494.118_Supplemental_Table_S2.xlsx-HepG2_performance-DeepRiPe_performance_for_different_RBPs_in_HepG2_cell-line_in_terms_of_AUROC_and_AP
Caption: Supplemental Material

Genes (72): ILF3 PABPC4 METAP2 EFTUD2 SND1 IGF2BP1 DGCR8 FXR2 UPF1 SRSF1 AATF GTF2F1 UCHL5 HNRNPM SMNDC1 GPKOW FXR1 QKI ZNF800 LIN28B AKAP1 EWSR1 KHSRP EIF4G2 SLTM DDX6 DHX30 CSTF2T DDX52 DROSHA XRN2 MTPAP RBFOX2 NONO FUS ZC3H11A SF3B4 EXOSC5 YBX3 BUD13 TRA2A RPS3 GRWD1 GEMIN5 HNRNPL DDX55 PUM1 NOLC1 PUM2 U2AF1 TIA1 PTBP1 FMR1 RBM15 AQR KHDRBS1 MATR3 ZNF622 HNRNPK PCBP1 DDX24 LSM11 IGF2BP2 AGGF1 U2AF2 PRPF8 RBM22 SAFB2 TARDBP FAM120A AKAP8L DDX3X
Column: supp_gr.247494.118_Supplemental_Table_S2.xlsx-K562_performance-DeepRiPe_performance_for_different_RBPs_in_K562_cell-line_in_terms_of_AUROC_and_AP
Caption: Supplemental Material

Paper: PMC7050519
